Gene lists read by software from the paper's tables and supplementary files (Rummagene). Names were converted to human gene symbols, whatever the organism studied; row order is not kept.

Genes (5): JAK1, JAK2, LIPH, STAT3, STAT6
Column: ijms-26-02994.nxml-Table_2-JAK_STAT_Family

Paper: PMC11988913
